Gene lists read by software from the paper's tables and supplementary files (Rummagene). Names were converted to human gene symbols, whatever the organism studied; row order is not kept.

Genes (6): BAG6, C6orf47, CLIC1, GPANK1, MSH5, PRB3
Column: 95-6603433x2.xls-genes_on_our_array-Table_S2_list_of_genes_present_on_the_cDNA_array; 95-6603433a.nxml--Unnamed_0
Caption: Click here for additional data file

Paper: PMC2360604
